Gene lists read by software from the paper's tables and supplementary files (Rummagene). Names were converted to human gene symbols, whatever the organism studied; row order is not kept.

Genes (12): VGF, NUCB2, INSR, OPRL1, ADCYAP1R1, SCG2, TAC1, SCG3, NPR2, CRHR1, NPY1R, EDNRB
Column: biomedicines-10-00877.nxml--Symbol
Caption: 24 significant (FDR-adjusted p-value < 0.1) alternative splicing events from 12 genes were observed (**Table 6**)  Neuropeptide prohormone and receptor genes presenting significant (FDR-adjusted p-value < 0.1) alternative spliced events between nucleus accumbens (NAc) and trigeminal ganglia (TG)A3SSNProhormoneNUCB2SCG2SCG3TAC1VGFReceptorADCYAP1R1CRHR1EDNRBINSRNPR2NPY1ROPRL1

Paper: PMC9031102
